Gene lists read by software from the paper's tables and supplementary files (Rummagene). Names were converted to human gene symbols, whatever the organism studied; row order is not kept.

Genes (12): AGRN, CHAT, LAMA5, LAMB2, MYO9A, RPH3A, SLC18A3, SLC5A7, SNAP25, SYT2, UNC13A, VAMP1
Column: fneur-10-00257.nxml--Gene
Caption: their probability of release can lead to a presynaptic CMS with or without facilitation (**Table 1**)  Responses to RNS in CMS due to mutations in presynaptic proteins and other proteins affecting presynaptic functionVAMP1UNC13ASYT2LAMA5AGRNCHATSLC18A3SNAP25SLC5A7MYO9ARPH3AUnknownLAMB2

Paper: PMC6433874
